Gene lists read by software from the paper's tables and supplementary files (Rummagene). Names were converted to human gene symbols, whatever the organism studied; row order is not kept.

Genes (266): REN CTSF MYBPC1 SERPINE2 MAN1A2 KLK6 RASA1 RIPK2 RNF43 B3GNT2 MLN MAGEA10 LAG3 SPARCL1 PAPPA HBQ1 CPVL BMP7 BMPR1A ADM PRTN3 ICAM3 PLAT SOD3 SELPLG CXCL10 MYOM2 BCAR3 PRL HBEGF RBBP5 TENM4 FUT5 GAL SPON1 CHGA SIRT2 CTSL S100A12 ALB MICALL2 CA10 IL1RN FARS2 LOC102724197 CX3CL1 CHI3L2 IGFBP2 KLK11 VEGFA SELL CCL2 TNFRSF1A CUZD1 EXTL2 CCL14 IL18 KCNE2 CTSD FST CCL22 SIGLEC12 ATP1B2 SELE LRFN1 NRSN1 CRABP1 MAPK13 AGRP BRPF1 UCMA CDY1 NAPB F3 IL16 FAH HS6ST2 NTF4 MTAP LILRB4 CPM NRXN1 CGREF1 CD34 GLTPD2 BIN1 AMY1A KITLG SPHK2 CD70 LILRB5 DEFB118 UQCRB CAMK1 POR IRF1 APOB CD163 AIMP1 CSNK2A2 NTN4 CRHBP STX7 GP1BA CD93 PGF GNLY ST6GALNAC5 WFIKKN2 IL31RA CSF1 CTSZ CHI3L1 PPP2R1A S100A9 TBP IGLL1 EVA1C IL36G VEGFD ST3GAL6 TNFRSF11B IL19 CFB TPST2 TEK ZP4 PLAUR MUSK ANXA1 DNAJB9 SFTPC ICAM5 HAVCR1 TFF1 SPOCK2 GH1 SWAP70 NELL1 RSPO3 TNFSF11 THBD USE1 CHIC2 ILF3 B4GALT3 MSTN CCL3 IGLON5 AGER LCP1 PTX3 PI3 MAN2B2 TWSG1 VCAM1 ST6GALNAC6 ADAM29 F2R MUC16 PRSS2 ACP5 CHST6 MUC1 RBM24 CCL5 CXCL16 ENPP7 NOTUM IKBKG LILRB2 TP53I11 CXCL1 LEPR PDGFB TLR1 ERO1B CRISP2 GSTA4 DKK1 ARHGEF10 CCL20 PRCP SERPINA10 CD40LG FGF23 ALOX15B ITGB1BP2 MACROD1 CARD19 FAM177A1 ITIH5 ESM1 APOL1 DKK4 GPNMB NXPH3 NPTX1 CFI APOA1 APCS GDF15 GFRA1 ART3 SPATA9 FAM163A TNFSF14 TNFRSF10B COL1A1 DNAJB14 SEMA3G NTS CRYZL1 MAPKAPK5 SAXO6 PLXNB2 MMP1 PARK7 PRSS1 PLOD3 IL27 CLEC14A RNF148 RUNX3 SMPDL3A LRP1B CTSA POSTN MMP7 OLR1 LEP CTSS TNFSF10 TNFRSF1B HCAR2 BOLA2 IGFBP6 RAP1GAP MINPP1 CPB1 CNTN2 ICOS MMP14 MPO STAB1 CFH HGF MB SAP30 MMRN2 FABP4 ENTPD5 ROR1 CHL1 RETN CNTN5 CCL25 SLC5A8 IRF2 LYSMD4 PTPRS ARFIP2 ST3GAL1 PECAM1 FCMR CRIM1
Column: 41467_2022_30184_MOESM4_ESM.xlsx-Supplementary_Data_2-Unnamed_1
Caption: Figure **1**  Supplementary Data 1-11

Genes (484): CHST5 VPS35L MRPS21 C16orf96 RABGAP1L KCNA6 CTRC ACTR10 TMEM170A MFSD2A ZNRF1 SYCP1 CCP110 CERT1 TRPM8 TFAP4 UGT1A9 PFKFB2 KLHL32 LYVE1 DMBT1 RNF141 IL20 LEPR TBC1D7 ACKR5 HDDC2 NCOA7 PMF1-BGLAP SLC35G1 HOXB9 ANKRD36C ROGDI UGT1A7 YOD1 UBN1 PAM16 CCDC40 B4GALNT2 BMP8A BAZ2A ADAT1 SV2C ISG20L2 TMEM123 RDH16 BUB3 WRAP73 PRDM6 ZBED5 PPIC EXD2 BOLA1 EIF4A3 VPS26B BGLAP SRL CEP126 RPS19 YAP1 INA TTLL6 FHL5 PHOSPHO1 TAC3 UBQLN4 HARBI1 SATB1 EYA2 SPATA19 NR2F1 FGF6 CFDP1 UGT1A1 ZNF408 H2AC21 GPAT2 IL10 CSTPP1 GALNT16 CEACAM7 SNX2 SLC25A44 CA14 CTRB1 WDR59 POU5F2 HEG1 TMEM231 UGT1A6 SSR2 HNRNPUL1 H3C15 ZFP1 HMX3 SLC35F4 STAT6 DNAJA3 ARB2A CARD14 IKBKE BRMS1L DYRK4 AGMAT HJURP SLC26A11 GPR63 MACF1 SF3B4 TMEM79 MANEA ARHGEF16 CALCOCO2 TJP2 FUT9 ONECUT2 FAM117A PRAC1 TPRG1L LYPD4 DTX3 FSHB LAMTOR2 GFOD1 ADAMTSL4 PLEKHM2 DNAJC16 HEYL STAC3 MEGF6 MRPL24 SLC12A8 H2AC20 MYCBP USP40 GOLPH3L VPS45 HELLS NDUFA9 JAM3 DGKZ ZFP36L1 NES DGKD HINT3 TBC1D16 TNN ASTN2 ZBTB39 AKIRIN1 ACTRT2 ARHGEF1 GNGT2 GJA9 TGFB1 TIGAR F2 TNR OTUD7B ANKDD1B C10orf120 NECTIN3 UGT1A10 CACYBP CYP2C19 HOXB7 RASSF5 GPR26 TRIT1 GLP1R PHB1 MYO1A SV2A RPL26L1 SHMT2 ARMS2 CHRM4 PRKACG VASN OXCT2 CTR9 ATP5F1B BOD1L2 BCAN UGT1A4 GLI1 PPIE RPEL1 UBALD1 HOXB8 C1orf54 MAPKAPK2 PLEKHO1 FXN RAD51AP1 GPRC5B H2BC21 NMRAL1 TACC2 NGF NDUFS5 RRM2B CCND2 IGFBP7 ECM1 GLMP TAC4 TPD52L1 MPPED2 KAT7 HTRA1 TP53I11 ENSA CEACAM3 KARS1 CRABP2 H2AC18 H4C14 SLC2A10 TTC34 BIRC3 PRDM11 UMOD MROH2A C4BPA SH2D2A NPTX1 HOXB5 APH1A MPLKIP SNX24 INSRR GIP RPRD2 CCT3 PABIR1 UFL1 CDIP1 DCAF5 TSPAN18 ZNF500 PSMA3 RHBG TLR4 PCGF6 EFHD2 NEMP1 MYCL RAD51B SNF8 CCDC97 SEMA4A KALRN PTGES3 PCMT1 RIMS1 MBD6 CEACAM6 KCNK5 LRP4 METTL25B ADM KIAA0040 VANGL1 TMEM51 GLYR1 NAXE HPCAL4 ERH DDI2 LRP1 BTBD16 MTMR11 APBA1 PHF21A GLS2 NCAPD3 INHBE HOXB3 ANGPTL5 CYP2C18 TSPAN2 RAB25 DDIT3 R3HDM2 RIN2 RPTOR DNAAF8 CASP9 CIART COXFA4L2 AMPD3 PLEKHA1 CALHM1 ANP32E ZNF652 PIGR ENTREP1 IQGAP3 FCMR PRAC2 MEF2D NT5C2 UGT1A5 HOXB2 PRL TP53RK ARHGEF25 DNAH8 SYT13 HAPLN2 CEACAM4 TERF2IP CTRB2 ACTN1 LMNA IGSF9B C1GALT1C1L POLK GABARAPL2 THYN1 KIF5A FCAMR SMG5 KCNK16 CASQ2 MMP7 ARHGAP9 PPL IL24 ITGB5 SAYSD1 MMP20 GINM1 ADCY9 SDR9C7 VHLL ATG13 HOXB13 NOC3L TSHB INSM2 NAA20 RBMS2 RHBDL2 B4GALNT1 DMRTC2 GJA1 HOXB4 KIF6 ERCC1 POLR2B CELA2A ATP8B1 UMPS NT5C1A NTRK1 MDK AMBRA1 FHAD1 GPR139 SPOP KATNA1 MRPS14 MCL1 HSD17B6 CYP2S1 ANKS3 C4BPB CSDE1 ARL14EP LATS1 H3C14 PEAR1 LRPPRC NXPH3 NACA CORO7 TRMT11 NOA1 KNOP1 OPCML TP73 NDUFAF4 AXL EIF2D RNF213 UBE2Z IL19 AKAP3 BCAR1 IQCK CD79A PMF1 CHST6 SEC14L5 LEPROT H2AC19 SPP2 TRIM32 CREB3L1 TARS2 DCTN2 PRIM1 UGT1A3 PIP4K2C PRPF3 MGRN1 LRRC71 PAPPA GLIS2 THADA SLC24A3 NXPH4 BIRC2 POC5 C1orf116 PLEKHH2 HOXB6 HMOX2 NARS1 UGT1A8 NLN PRCC BMP8B SLC35B1 GP2 ST8SIA3 KCNK17 NAB2 CORO7-PAM16 PHACTR1 IRAG1 TTC24 ATP5MC1 MEX3A CELA2B FECH POLR1G CEACAM21 TLE3 INHBC SIKE1 DYRK3 CKAP5 TSACC SGSH SMIM22 NUP43 SUGCT TBC1D12 HEY2 PAQR6 ARHGAP1 SLC12A2 PDILT ENDOV HMX2 NUDT16L1 GALNT8 ERCC2 PRDM16 HOXB1 MUC13 IGF2BP1 RRAGC GAA PIP5K1B CFAP300 HDGF EIF4G2 LDHD MICU1 H4C15 ABI3 PPP1R13L ZMYND8 PLCE1 PABPC4 CEACAM5 FGF23 SBF2 GPATCH4 ARHGEF11
Column: 41467_2022_30184_MOESM4_ESM.xlsx-Supplementary_Data_3-Supplementary_Data_3_Gene-based_MAGMA_result_from_migraine_GWAS_for_494_genes_associated_with_migraine_risk_at_Pgene_0_05_18_236
Caption: Figure **1**  Supplementary Data 1-11

Genes (319): MLN MUSK NXPH3 SERPINE2 VCAM1 PTPRS COL1A1 LILRB2 ACP5 RIPK2 CPM CTSA MMP7 NOTUM HCAR2 IKBKG LEP SMPDL3A TNFSF10 CRABP1 ERO1B HAVCR1 EVA1C BMP7 RUNX3 RSPO3 GAL CRHBP GSTA4 SPON1 CRIM1 PI3 UCMA PLXNB2 HBQ1 CD200R1 CD70 LAG3 FGF10 MAN2B2 IGFBP6 AHSG LOC102724197 STX7 OLR1 MTAP ESM1 ILF3 SPTAN1 WFIKKN2 PPP2R1A NPTX1 BOLA2 IRF1 BIN1 TLR1 CSNK2A2 PRSS27 CFP MAN1A2 IL12RB2 MAPK13 GNLY DNAJB9 ST3GAL1 IL16 ICAM3 CD163 ALCAM CD34 PLAT VEGFA TNFSF14 NGF CUZD1 IL25 TWSG1 ENPP7 CD22 PRL IL19 CCL3 CARD19 AIMP1 CRYZL1 LTF ERBB3 MUC1 MPO MMRN2 PDCD1LG2 CHIC2 CD40LG DKK4 ICOS CPB1 TNFRSF1B SELL ACAN CX3CL1 CTSL SCARF2 AGRP CAMK1 MYOM2 HGF CTSZ BMPR1A FST MAPKAPK5 REN ITGB1BP2 PRSS2 CXCL1 FUT5 INSR GFRA1 TNFRSF11B CDKN1B CHST15 CPVL CNDP2 ICAM5 CTSF MMP12 MICALL2 IL5RA SIRT2 PLOD3 AMY1A KCNE2 CCL5 KLK6 BCAR3 KITLG POR ANXA1 THBD CXCL10 SAXO6 ATP1B2 CA10 CHI3L1 VEGFD IL27 ZP4 DNAJB14 CHGA CDY1 STAB1 CXCL16 LEPR CFB APOL1 F2R LRFN1 TPST2 B3GNT2 LYVE1 GFRA2 NTF3 PRSS1 UQCRB CSNK2A1 CLEC14A HS6ST2 POSTN IGLON5 SERPINA10 IL17D EXTL2 PLAUR NRXN1 CRISP2 IL36G IL1RN FUT3 CCL2 RPSA SELPLG ALOX15B TNFRSF1A PGF TNFSF11 CCL25 CNTN2 SFTPC MMP14 PRCP NTN4 TENM4 SPHK2 CFH IL31RA ENTPD5 RAP1GAP FGF1 APOA1 SPARCL1 NTS S100A12 S100A9 ADM CGREF1 FABP5 SPATA9 FABP4 TP53I11 GPNMB CMPK1 APOD FCMR SLC5A8 RBBP5 CCL22 CCL20 XPNPEP2 NRSN1 F3 RETN SIGLEC12 IL18 ADAM29 FARS2 LILRB5 TBP APCS ARFIP2 HBEGF MAGEA10 AGT RASA1 ANGPTL4 CTSD TEK TFF1 ALB FGFR4 CD93 CSF1 GP1BA MACROD1 SAP30 NELL1 PDGFB ST6GALNAC5 BRPF1 PRTN3 SOD3 ALPL CHI3L2 KLK11 FGF23 GDF15 CNTN5 MMP1 CHL1 LYSMD4 CXCL6 NAPB SELE MSTN PTX3 FAM177A1 RBM24 ROR1 RNF148 ST3GAL6 DEFB118 AGER LCP1 NPPB FAH PAPPA CTSS PECAM1 IGFBP2 GH1 USE1 CDON TNFRSF10B IFNL2 BOC CLEC7A SEMA3G EPHA2 B4GALT3 RBP4 CHST6 CCL14 LILRB4 ART3 CFI MB IGLL1 DKK1 MYBPC1 PARK7 APOB FAM163A MINPP1 NTF4 GLTPD2 RNF43 ARHGEF10 GSTP1 EPHB2 ST6GALNAC6 NCR1 SPOCK2 ITIH5 TNFSF15 GPC5 IRF2 MUC16 NCR3 SWAP70 LGALS3 LRP1B
Column: 41467_2022_30184_MOESM4_ESM.xlsx-Supplementary_Data_5-Unnamed_1
Caption: Figure **1**  Supplementary Data 1-11

Genes (36): MMP1 FGF23 CX3CL1 HBEGF BMP7 MYOM2 ERBB3 CCL5 VEGFA PDGFB MAN1A2 CMPK1 DKK1 KITLG ICAM5 B3GNT2 REN APOB PLAT MAPKAPK5 F3 GAL GFRA2 GSTP1 NTF3 RBBP5 SCARF2 PGF CCL25 F2R PAPPA AGRP TPST2 CXCL1 AIMP1 MUC16
Column: 41467_2022_30184_MOESM4_ESM.xlsx-Supplementary_Data_6-Unnamed_5
Caption: Figure **1**  Supplementary Data 1-11

Genes (58): AGRP F2R ERBB3 PAPPA MMP1 MMP7 HBEGF SCARF2 ADM VEGFA CTSS NTF3 TPST2 FGF23 IL19 HBQ1 FST CHIC2 PGF CA10 PDGFB CCL25 RETN CUZD1 CPB1 HAVCR1 CX3CL1 RBBP5 GSTP1 GSTA4 CCL5 ICAM5 KITLG REN CMPK1 GFRA2 BMP7 B3GNT2 KCNE2 MMP12 ICOS CDK2 APOB GDF15 MUC16 CXCL1 AIMP1 GAL PLAT CCNA2 ENPP7 MAPKAPK5 MYOM2 F3 DKK1 FARS2 NPTX1 MAN1A2
Column: 41467_2022_30184_MOESM4_ESM.xlsx-Supplementary_Data_8-Supplementary_Data_8_Gene-based_MAGMA_result_from_migraine_GWAS_for_the_58_genes_that_their_proteins_have_pleiotropy_on_migraine
Caption: Figure **1**  Supplementary Data 1-11

Genes (8): PDGFB GSTA4 ICOS MMP7 FARS2 B3GNT2 DKK1 CHIC2
Column: 41467_2022_Article_30184.nxml--Protein
Caption: proteins at genome-wide, genes, and SNPs levels, identifying 58 unique blood proteins (out of 3**2**)  Causal relationship between blood proteins and migraineDKK1PDGFBGSTA4FARS2CHIC2B3GNT2ICOSMMP7

Paper: PMC9095680
